Paper: PMC2662812
Source: Rummagene, which extracts columns of genes from supplementary tables. Genes are given as human symbols even where the study used another organism, and not in the table's order.

Column: 1471-2105-10-70.nxml--Unnamed_3
Genes (7): CD19, CLEC4C, NCAM1, IL3RA, LILRA4, PTPRC, CD34

Column: 1471-2105-10-70.nxml--Unnamed_0
Genes (5): PROM1, SPN, CD7, MME, TFRC
